Gene lists read by software from the paper's tables and supplementary files (Rummagene). Names were converted to human gene symbols, whatever the organism studied; row order is not kept.

Genes (8): SKIC8, DCC, MSL2, USP4, SLC45A4, ALPL, MST1R, FAM120AOS
Column: 41467_2025_64904_MOESM4_ESM.xlsx-Sheet1-Unnamed_12

Genes (173): GMPPB, DOCK3, CRABP1, TBC1D2B, RNF123, UCN2, RBM5, SLC35G2, UBB, SH2D7, MEX3C, IL20RB, ADCY4, RYK, TREX1, IHO1, SEMA3F, EEPD1, FBXW12, WNK2, CCDC51, AMOTL2, WDR6, ZFYVE16, MSRA, GNL3, GRAMD1C, SMAD4, CIMIP7, CCDC71, KY, IREB2, TSPAN3, NPEPPS, CCDC17, PHF2, MRO, LSMEM2, DPEP3, SOX14, STAG1, EPHB1, CEP63, RGL2, MYBPH, ACSBG1, HYAL1, UBA7, PSMA4, SLC71A2, BFSP2, HYKK, IFRD2, LAMB2, CACNA2D2, APEH, AMT, SLC35G1, UQCRC1, TUSC2, GPX1, MON1A, MORF4L1, SLC45A4, AMIGO3, SUSD3, LRFN1, GNAT1, USP4, GPR20, PPP2R3A, NCK1, CHRNB4, QARS1, TMEM89, C10orf105, RHOA, CARD19, PEAK1, DALRD3, GALNT1, MAPK4, TMEM71, SLC25A20, LAMP2, C3orf62, PLXNB1, MAPKAPK3, INKA1, PDCD6, NCF4, COL7A1, FBXO22, CHRNA3, IDH3A, PTK2B, RASSF1, PAQR6, FAM120A, IP6K2, CHRNA5, HYAL2, MSL2, NDUFAF3, CHRAC1, DENND3, MST1, NPRL2, ZNF484, ANAPC13, TMEM115, CLDN18, SRPRB, NICN1, RCN2, PRKAR2A, MST1R, INPP5D, CAMKV, CDHR4, SOFU1, ZNF77, USP19, NINJ1, HYAL3, KLHDC8B, PICALM, IMPDH2, GOLPH3L, SLC26A6, A4GNT, IRAG1, ME2, ERCC6L2, SLC22A1, QRICH1, ZMYND10, PBRM1, TCTA, BSN, ARIH2, ELAC1, ATRIP, C3orf18, DNAJA4, BIRC2, RBM6, ELL, NCKIPSD, CIB2, PCCB, AVIL, SKIC8, FGD3, MAP1LC3A, CELSR3, CYB561D2, HEMK1, ZNF75D, P4HTM, NAA80, GNAI2, IARS1, TRAIP, DAG1, DCC, TMA7, ADAMTS7, DPEP2, SHISA5, IP6K1, PLIN4, FAM120AOS
Column: 41467_2025_64904_MOESM6_ESM.xlsx-Sheet1-Supplementary_Data_4_Gene_mapping_for_the_primary_GWAS_using_different_methods

Genes (172): A4GNT, NPEPPS, PLIN4, SLC35G1, SLC25A20, ADAMTS7, WNK2, PSMA4, MON1A, IDH3A, C3orf62, AMT, NDUFAF3, MSRA, UQCRC1, TSPAN3, SOX14, BFSP2, RGL2, MST1, ZMYND10, GNL3, NICN1, SUSD3, CEP63, TUSC2, WDR6, CYB561D2, EEPD1, TMEM89, DALRD3, GPR20, ACSBG1, DPEP3, SH2D7, MAPKAPK3, GALNT1, SHISA5, TMA7, IMPDH2, CHRNA5, HEMK1, PDCD6, USP19, SKIC8, FBXO22, HYKK, RBM6, SOFU1, DNAJA4, STAG1, ZNF484, PHF2, QRICH1, CIB2, TCTA, PEAK1, AMIGO3, MAPK4, MRO, CHRNA3, C3orf18, DAG1, RNF123, RHOA, NINJ1, FAM120A, IP6K1, UBB, USP4, PLXNB1, TRAIP, MEX3C, ME2, UCN2, IL20RB, DOCK3, LRFN1, TREX1, CRABP1, CLDN18, FBXW12, KLHDC8B, GRAMD1C, NPRL2, MAP1LC3A, ANAPC13, MSL2, KY, COL7A1, RYK, MST1R, IREB2, PICALM, GOLPH3L, CDHR4, NCF4, CACNA2D2, IHO1, CCDC17, AMOTL2, MORF4L1, ELAC1, IARS1, LSMEM2, ARIH2, HYAL1, RBM5, DPEP2, GNAT1, FGD3, ZNF75D, DENND3, NCKIPSD, ADCY4, P4HTM, PAQR6, ZNF77, MYBPH, EPHB1, IFRD2, SLC45A4, NCK1, BSN, AVIL, UBA7, C10orf105, IP6K2, SRPRB, BIRC2, PTK2B, CIMIP7, TMEM71, DCC, GNAI2, TMEM115, TBC1D2B, SMAD4, ERCC6L2, APEH, CAMKV, GPX1, HYAL2, ASPRV1, SLC71A2, IRAG1, CARD19, CHRNB4, SEMA3F, LAMP2, SLC22A1, SLC35G2, PBRM1, CCDC51, ELL, INPP5D, SLC26A6, ZFYVE16, PRKAR2A, ATRIP, CELSR3, GMPPB, RCN2, INKA1, PPP2R3A, CCDC71, FAM120AOS, CHRAC1, PCCB, LAMB2, RASSF1, HYAL3
Column: 41467_2025_64904_MOESM6_ESM.xlsx-Sheet1-Unnamed_1

Genes (24): MON1A, CAMKV, AMIGO3, UBA7, MST1R, RNF123, RBM6, TRAIP, STAG1, AMT, CDHR4, RBM5, PHF2, TCTA, IP6K1, MST1, FAM120A, APEH, DCC, NICN1, MSL2, LAMB2, BSN, GMPPB
Column: 41467_2025_64904_MOESM6_ESM.xlsx-Sheet1-Unnamed_9; 41467_2025_64904_MOESM6_ESM.xlsx-Sheet1-Unnamed_10

Paper: PMC12612055
